Paper: PMC11763800
Source: Rummagene, which extracts columns of genes from supplementary tables. Genes are given as human symbols even where the study used another organism, and not in the table's order.

Column: biomolecules-15-00133.nxml-Table_1-Subgroup
Genes (25): ALG13 CAMK2B CNTNAP2 CUX2 CYFIP2 DCX DMXL2 DYNC1H1 EEF1A2 GEMIN5 GNAO1 HK1 HNRNPU INPP4A NAPB RHOBTB2 SLC25A12 SMC1A SP9 SPTAN1 ST3GAL3 STX1B SYNGAP1 TBC1D24 TUBA1A
